Gene lists read by software from the paper's tables and supplementary files (Rummagene). Names were converted to human gene symbols, whatever the organism studied; row order is not kept.

Genes (13): PLCG2 NLRP12 NLRC4 MVK PSMG2 STING1 NLRP1 MEFV DNASE1L3 IL36RN IL1RN NOD2 RIPK1
Column: life-13-02131.nxml--Disease
Caption: pathological mechanisms into type 1 interferonopathies, as defects affecting the inflammasome- and non-inflammasome-related conditions (**Table 1**)  Systemic autoinflammatory diseasesMuckle–Wells syndrome, Familial cold autoinflammatory syndrome 1 (FCAS1), Neonatal onset multisystem inflammatory disease (NOMID)MEFVMVKNLRP1NLRC4PLCG2RIPK1NLRP12TNF receptor-associated periodic syndrome (TRAPS)PSTPP1IL1RNIL36RNLPIN-2NOD2PSMG2CARD14, COPA, ALP1, TRIM22ADA2 deficiencyTMEM173TREX1, RNASEH2, (A/B/C), SAMHD1, ADAR1, IFIH1, DNAse II, LSM 11, RNU7–1DNASE1L3ACP5, POLA1, USP18, STAT2

Paper: PMC10672620
